Paper: PMC12316113
Source: Rummagene, which extracts columns of genes from supplementary tables. Genes are given as human symbols even where the study used another organism, and not in the table's order.

Column: ejcp-34-456.nxml-Table_2-Gene
Genes (38): ATAD2, CCND1, CCND3, CDK4, CDKN2A, CDKN2B, CHD7, CSMD3, CTNNB1, DDR2, DMD, FGF19, FGF3, FGF4, FLNA, FOXA1, FZD6, GAB2, GNAS, GPC3, GPR143, KLF6, MCL1, MYC, NSMCE2, PCMTD1, PKHD1L1, RB1, RPS6KA3, RSPO2, SULF1, TAF1, TERT, TPD52, VCX, VEGFA, WWP1, ZIC3

Column: ejcp-34-456.nxml-Table_3-Pathway
Genes (16): ARID2, BRCA2, CCNE1, CDKN2A, CSMD3, DDR1, EYS, KEAP1, KMT2D, NOTCH2, PCLO, RB1, SDK2, TAF1, TERT, XRCC5

Column: ejcp-34-456.nxml-Table_3-Gene_symbol
Genes (11): ABCA13, ATRX, AXIN1, BRIP1, CCND1, CREBBP, KMT2C, NFE2L2, NOTCH1, RAD51B, TP53

Column: ejcp-34-456.nxml-Table_4-Pathway
Genes (14): CDKN2A, DDR1, EYS, GPR143, IRF2, JAK2, PDE4DIP, RPS6KA3, SDK2, TAF1, TCHHL1, VCX, XRCC5, ZNF737

Column: ejcp-34-456.nxml-Table_4-Gene
Genes (8): ARID1A, CREBBP, ERCC3, JAK1, KMT2C, LRP1B, TAF1, TP53

Column: ejcp-34-456-s002.xlsx-Sheet1-Gene
Genes (15): ABCA13, ARID1A, ATRX, CDKN1A, CSMD3, FZD6, GPR143, MYC, RSPO2, SULF1, TAF1, TP53, TPD52, VCX, ZFPM2
